Paper: PMC4923161
Source: Rummagene, which extracts columns of genes from supplementary tables. Genes are given as human symbols even where the study used another organism, and not in the table's order.

Column: fendo-07-00079.nxml--Unnamed_0
Caption: (8, 9). In the human genome, there are two paralogous MRAP genes, MRAP or MRAP**1**  Summary of the interactions between human melanocortin receptors and human MRAP1α and human MRAP2MC1RMC2RMC3RMC4RMC5R
Genes (5): MC3R, MC2R, MC4R, MC5R, MC1R
